Paper: PMC5297879
Gene lists read by software from the paper's tables and supplementary files (Rummagene). Names were converted to human gene symbols, whatever the organism studied; row order is not kept.

Column: CMI-19-0-s011.doc-0-Gene
Caption: 2009, cells were analysed by quantitative real‐time polymerase chain reaction (qPCR), employing GLUT1‐specific primers (**Table S2**)  Supporting info item  Click here for additional data file
Genes (7): HPRT1, SCARB1, SLC2A1, SLC2A2, SLC2A3, SLC2A4, SLC2A9
